Paper: PMC10985121
Source: Rummagene, which extracts columns of genes from supplementary tables. Genes are given as human symbols even where the study used another organism, and not in the table's order.

Column: 41598_2024_57714_MOESM1_ESM.pdf-3-TPSB2
Genes (38): MAOB, HLA-DQA1, ACSL4, WIPF1, ELL2, DDAH2, CD9, CAPG, GCSAML, IFITM2, CTSG, KIT, MS4A2, LAPTM4A, GLUL, RHEX, CPA3, FCER1A, TPSAB1, CLU, GZMB, HPGDS, DUSP6, LMO4, GATA2, ANXA1, AOAH, RAB32, LMNA, CD63, LTC4S, RGS13, NFKBIA, HPGD, HDC, VWA5A, IL33R, SLC18A2

Column: 41598_2024_57714_MOESM1_ESM.pdf-3-VAPA
Genes (38): RGS1, GADD45B, CNRIP1, STK17A, CTSH, GLIPR1, IL2RG, LAT2, RAB27B, IL7R, HSD17B12, PTGS1, FCER1G, KDM6B, SAMSN1, TMEM233, TUBA4A, HLA-DMA, S100A10, ARL4C, LCK, ADRB2, AHR, GPR183, FOSB, TMA7, SH3BGRL3, YPEL5, EZR, PPP1R12A, IER2, SPOCK2, GZMA, GYPC, PTPRC, EML4, CD7, ACAP1

Column: 41598_2024_57714_MOESM1_ESM.pdf-3-BTK
Genes (39): ZFP36L2, STXBP6, CXCR4, SMYD3, CD3G, HINT1, FTH1, NKG7, RPS8, SVOPL, RORA, HLA-B, CSF1, SRGN, DUSP4, IQGAP1, LIMD2, DNAJB1, H3-3B, HES1, ARID5B, TUBA1A, RPL6, CLEC2D, CALB2, VIM, COTL1, HLA-DMB, ACTG1, POLR1F, MITF, IL32, HOPX, SGK1, SLC45A3, JUN, CD74, BACE2, GRAP2

Column: 41598_2024_57714_MOESM1_ESM.pdf-3-SOD2
Genes (32): C1QB, CTSZ, CCL3, TMEM176B, HLA-C, SERPINA1, IER3, CTSS, LYZ, TNFRSF4, CD69, GPR65, SDCBP, BTG1, C1QA, STX3, NCOR2, ANKRD28, MSRA, HLA-A, RENBP, TTN, ACOT7, LSP1, SELENOK, CCL4, CLIC1, STMN1, S100A9, FABP5, ARHGEF6, LEO1

Column: 41598_2024_57714_MOESM1_ESM.pdf-3-TSC22D1
Genes (38): ISG20, HLA-DRB1, SH2D2A, NFKBIZ, CD82, CD3E, CD3D, HLA-DPB1, CPM, CTNNBL1, PTGS2, ITM2C, PLIN2, CD2, CYTIP, ALOX5, RGS2, PEBP1, ID2, EVL, CORO1A, TNFSF10, RGCC, APOC1, CTSB, CALM1, BEX4, ASAH1, RPL7A, CELF2, BHLHE40, APOE, LTB, PRDX6, RGS10, HLA-DPA1, FYB1, GALC

Column: 41598_2024_57714_MOESM1_ESM.pdf-3-ANXA2
Genes (38): NEK5, SAT1, RDH8, HBB, LST1, HLA-DQB1, PNMA2, HLA-DRA, KLRF1, ADH4, AADAC, SH2D1B, SOX14, ITGB2, NSMCE1, BIRC3, CYP19A1, SERPINE1, ARHGAP18, SAGE1, NETO2, PPP1R15A, SHOX2, RTN4R, PLCL1, DDIT4, KYNU, KLRC1, LAIR2, CCL5, SLC35E4, MAGEA11, TNFSF18, GRB14, MSI2, GRN, AKAP5, IL2RB

Column: 41598_2024_57714_MOESM1_ESM.pdf-3-TXK
Genes (35): HCST, PRF1, DOCK10, TYROBP, CTSW, SAMD3, GLIPR2, SLC2A3, PTPRCAP, PRKCH, TMSB4X, RPS27, SH2D1A, LCP1, GZMK, CST7, KLRB1, APOBEC3G, PREX1, CD247, ALOX5AP, GIMAP7, TARP, PVRIG, PTPN22, LDB2, IPCEF1, MATK, NCAM1, RAC2, KRT86, IFITM1, GNLY, FGR, CD160

Column: 41598_2024_57714_MOESM1_ESM.pdf-4-ETS1
Genes (18): AKNA, RPS29, CLEC2B, LBH, ADGRG1, PYHIN1, GSTP1, SLFN5, ARHGDIB, DOK2, RPS27A, RPS14, RPS15A, TC2N, RPL41, PFN1, RUNX3, DUSP2

Column: 41598_2024_57714_MOESM1_ESM.pdf-4-RPLP1
Genes (18): MYL12A, RPL18A, TPT1, FOS, RPS3, RPSA, STK17B, RPS6, RPS23, RPS19, RPL34, MS4A1, CD52, RPL26, RPL19, EOMES, RPS9, PABPC1

Column: 41598_2024_57714_MOESM1_ESM.pdf-4-NR4A2
Genes (14): TMIGD2, RPS25, TPSD1, TXNIP, DDX5, AREG, KIR2DL4, DUSP1, FAU, ABCB1, RPS24, RPL30, GNG2, RHEX

Column: 41598_2024_57714_MOESM1_ESM.pdf-4-EVI2B
Genes (18): RPS18, CD96, GMFG, CCND2, RPS15, FYN, RPL18, KLRD1, B2M, JUNB, RPL23A, RPL10, CYTH4, TMSB10, RPS11, FGD3, RPLP2, CNN2

Column: 41598_2024_57714_MOESM1_ESM.pdf-4-RPS3A
Genes (18): PLPP1, RPS4X, AIF1, RPS2, HERPUD1, RPL13, PLEK, CRIP1, RPL35A, GATA3, WASHC1, CD27, HSPA1A, SOCS3, CORO1B, RPL3, GLRX, JUND

Column: 41598_2024_57714_MOESM1_ESM.pdf-4-NAMPT
Genes (5): BCL2A1, BATF, CSTB, YWHAH, CD68

Column: 41598_2024_57714_MOESM1_ESM.pdf-5-Unnamed_0
Genes (6): CXCR4, GRB14, SHOX2, MAGEA11, RDH8, CYP19A1

Column: 41598_2024_57714_MOESM1_ESM.pdf-6-Unnamed_0
Genes (6): SLC35E4, MSI2, KYNU, PLCL1, AKAP5, NEK5
